Paper: PMC4289215
Source: Rummagene, which extracts columns of genes from supplementary tables. Genes are given as human symbols even where the study used another organism, and not in the table's order.

Column: 12885_2014_5127_MOESM3_ESM.xls-Target_Genes_Gene_Annotation-miR-378a-3p_Target_Genes_Gene_Annotation
Caption: As reported in Table 4, miR-**3**  Additional file 3: Table S2: Description of worksheet. Target Genes Gene Annotation = > ENSEMBL annotation for miR-378a-3p target genes. Target Genes GO Annotation = > ENSEMBL GO annotations for miR-378a-3p target genes; cancer- and muscle- associated categories are highlighted in blue. TGT Genes Reactome Enrichment = > analysis of over representation of Reactome Pathways in the miR-378a-3p target genes. TGT Genes DAVID Clustering = > most significant functional clusters from a DAVID analysis of the miR-378a-3p target genes. TGT Genes FI Network no linkers = > graphical representation and description of the Functional Interactions associated with the network edges of a FI network analysis performed on the miR-378a-3p target genes. No linker genes (functional links not present in the original gene list) were considered in this analysis. TGT Genes FI Network – Pathways = > pathway (CellMap, Reactome, KEGG, NCI Panther and BioCarta) enrichment analysis of the FI network. FI Network GO Enrichment = > Graphical representation and table of the most significant results of a Network Ontology Analysis on the FI network, keeping into account the functional links (edges) between the network nodes. FI Network GO (Cellular Component, Biological Process, Molecular Function) = > enrichment analysis, category by category, of the GO annotation associated with the FI network. TGT Genes Clustered FI Network = > cluster (module) analysis of the FI network, searching for functional modules and associated pathway over representation. Clustered FI Network + Linkers = > graphical representation and analysis of the over represented pathways associated with the network edges of a (clustered) FI network analysis performed on the miR-378a-3p target genes. Linker genes (functional links not present in the original gene list) were considered in this analysis, so as to give a broader view of the functional significance of the identified target gene set. (XLS 5 MB)
Genes (185): COQ10B MED12L SRSF3 SEMA4D LPP TENT4B DYRK1A MAPK1IP1L SPOPL PDE1B TMCO1 VANGL1 METTL4 EPG5 CDC40 BMP2 CBX5 WNT10A ADD2 CD3G LDLRAD2 KLF15 NXPE3 EIF4G3 SUFU CD226 KCND1 MREG TBX6 MOCS1 NEUROD1 PAPOLG RPL23A RORA CHIT1 PRR29 ARRDC2 OTUB2 GRSF1 NFRKB BCL2L2 DLAT FRMPD4 PDIK1L SLC26A9 CALN1 SLC38A1 NSFL1C ANKRD52 LSM8 SAR1A RBMS3 GOLT1A PHC3 TOLLIP PAG1 NPAS4 ZNF805 PLEKHG2 IGDCC3 DDX3X NODAL VAT1L MEF2D LBX2 TMEM129 CAMKK2 GIPC3 ALPK3 TBL1XR1 JADE2 DACT1 GLS MPHOSPH8 VAT1 PAPOLA KLHL5 PRELID2 DUSP8 SYT12 NFX1 BMP8B PDIA4 C1orf21 CBL GPM6B HDAC4 NHSL3 PAX8 AAK1 CSTPP1 FAM234B SSH2 SOX7 ZNF71 TRAF3 ANGPT4 CUEDC1 ENAH HSPA12A KCNIP2 TANC2 MTF1 GNAT1 UBE2W REST ZDHHC9 FOXG1 WDR37 GSDMC PLAGL2 SCN5A PSMA5 CSRNP3 RALGAPB SRSF10 CSNK1G1 TLK2 IGF1 MNT PURB KSR1 DCX GRB2 MRTFB QSER1 CACNA2D4 MED19 PSD3 XPO5 RNF41 FZD5 PAPPA HAPSTR1 C6orf89 BRD3 RIT1 ZNF652 FBXL20 SBDS IPO9 SFT2D3 NUFIP2 PIK3R3 PARVA RASGRF1 SPIN3 SLC2A1 SARM1 SLC30A8 ABR SH3TC2 RBM14 SOX6 SPEM2 KPNA6 IGF1R FKBP5 KMT5A TFCP2L1 DCAF12 EFNA5 ZNF507 RANBP10 RNF144B IQSEC2 CREBRF MAFG FBXO33 CEP44 ZNF182 RRP1B H3-3B TOB2 ATG12 SEC63 DBT SULF1 MAPK1 SLC39A9 CRLF3 TSPAN17 RIMS4 RBMS1 ELFN2

Column: 12885_2014_5127_MOESM3_ESM.xls-Target_Genes_Gene_Annotation-Unnamed_2
Genes (187): RRP1B CRLF3 TMEM129 KLF15 TMCO1 SLC2A1 CSNK1G1 RORA CREBRF MAFG ZDHHC9 PAG1 BCL2L2 KCND1 CSTPP1 WDR37 KMT5A DCX VANGL1 PHC3 VAT1L MREG TBX6 ANKRD52 NFRKB CACNA2D4 BMP8B NFX1 SFT2D3 NXPE3 GOLT1A RBMS1 RBM14 HDAC4 KCNIP2 SPEM2 XPO5 RPL23A HAPSTR1 MED19 RBMS3 TRAF3 H3-3B ENAH SOX6 DCAF12 ZNF652 CALN1 ARRDC2 PAPPA RALGAPB OTUD7B GSDMC CDC40 ALPK3 OTUB2 TENT4B FBXO33 CD226 LENG9 SYT12 PDE1B METTL4 PDIA4 GRB2 FOXG1 SEC63 NUFIP2 RASGRF1 DLAT FAM234B DYRK1A TSPAN17 JADE2 RANBP10 SH3TC2 RIMS4 REST MRTFB ADD2 GLS CEP44 NHSL3 ZNF507 ELFN2 ANGPT4 CD3G PSD3 IGDCC3 WNT10A NEUROD1 TOLLIP NODAL DBT TFCP2L1 TOB2 LDLRAD2 MNT BMP2 MAPK1IP1L EPG5 TANC2 CUEDC1 EIF4G3 PSMA5 FZD5 SSH2 CBL GNAT1 LBX2 AAK1 CSRNP3 SEMA4D CHIT1 ZNF182 SAR1A FBXL20 BRD3 KSR1 PAPOLA ZNF71 PRELID2 C1orf21 RNF144B KPNA6 TLK2 TBL1XR1 DACT1 NSFL1C SPIN3 IPO9 UBE2W CBX5 MTF1 SLC26A9 GRSF1 PLEKHG2 MOCS1 PLAGL2 CAMKK2 ABR QSER1 SRSF10 SLC39A9 MED12L PAPOLG SBDS COQ10B MPHOSPH8 IQSEC2 SUFU RIT1 PRR29 MAPK1 LPP SPOPL NPAS4 DUSP8 C6orf89 DDX3X SULF1 PDIK1L PARVA KLHL5 PURB GPM6B SCN5A PIK3R3 FKBP5 ATG12 PAX8 NAA38 HSPA12A SRSF3 SLC38A1 FRMPD4 VAT1 MEF2D SOX7 IGF1R ZNF805 SARM1 SLC30A8 GIPC3 EFNA5 IGF1 RNF41

Column: 12885_2014_5127_MOESM3_ESM.xls-Target_Genes_GO_Annotation-miR-378a-3p_Target_Genes_Gene_Ontology_Annotation
Genes (181): OTUB2 SUFU RIMS4 XPO5 NAA38 SARM1 KLHL5 TANC2 HDAC4 SULF1 ANKRD52 FZD5 BCL2L2 IGDCC3 SOX7 GRSF1 SLC39A9 EPG5 RBMS1 CSNK1G1 BRD3 RIT1 DUSP8 VANGL1 ZNF805 EFNA5 TBX6 PAX8 NPAS4 MRTFB MEF2D TMCO1 BMP2 IGF1R TSPAN17 RNF41 PLEKHG2 MAPK1 SAR1A ADD2 MED12L TENT4B MOCS1 WDR37 ARRDC2 PLAGL2 NSFL1C PARVA VAT1 PURB ZNF182 RBMS3 CRLF3 VAT1L CACNA2D4 WNT10A TBL1XR1 PAG1 LBX2 KPNA6 IGF1 ALPK3 OTUD7B ENAH SCN5A ZDHHC9 ELFN2 SEC63 SYT12 DCX MED19 CD3G NUFIP2 SLC30A8 IQSEC2 RASGRF1 DLAT FOXG1 TMEM129 PDE1B CUEDC1 GNAT1 NFRKB PSMA5 SEMA4D MNT ANGPT4 CDC40 DDX3X BMP8B CREBRF AAK1 CHIT1 GLS KMT5A RANBP10 PAPOLA ZNF652 EIF4G3 SRSF10 PRELID2 SOX6 FRMPD4 RALGAPB MPHOSPH8 GOLT1A H3-3B IPO9 FBXL20 RORA PHC3 NXPE3 CBL FAM234B KCND1 LPP TOLLIP GSDMC FKBP5 TRAF3 ZNF507 ABR PAPPA MTF1 SFT2D3 NFX1 SBDS KSR1 SLC38A1 KLF15 TLK2 CALN1 TFCP2L1 SSH2 JADE2 DYRK1A CBX5 REST DBT CSTPP1 SPOPL KCNIP2 LDLRAD2 PSD3 RRP1B RPL23A MAFG PAPOLG METTL4 SPIN3 SPEM2 COQ10B GIPC3 HSPA12A TOB2 CAMKK2 DACT1 CD226 C6orf89 ATG12 UBE2W FBXO33 NEUROD1 GRB2 PDIA4 CEP44 NODAL GPM6B PIK3R3 CSRNP3 RNF144B SLC26A9 SLC2A1 RBM14 DCAF12 SH3TC2 ZNF71 MREG LENG9 SRSF3 PDIK1L

Column: 12885_2014_5127_MOESM3_ESM.xls-FINetwork_GO_Cellular_Component-Unnamed_6
Genes (19): CBL TRAF3 TBL1XR1 CBX5 MED19 KSR1 HDAC4 PIK3R3 PSMA5 MAPK1 NFRKB RNF144B GRB2 CD3G IGF1 PAPPA REST MEF2D PAG1
